Paper: PMC4881851
Gene lists read by software from the paper's tables and supplementary files (Rummagene). Names were converted to human gene symbols, whatever the organism studied; row order is not kept.

Column: v1.xml-Table_I-Parameter
Genes (7): MUC1, MUC4, MUC5B, MUC6, MUC5AC, MUC17, MUC2
